Source: Rummagene, which extracts columns of genes from supplementary tables. Genes are given as human symbols even where the study used another organism, and not in the table's order.

Genes (50): CDKN1C, SMARCA4, CDH1, GATA2, MUTYH, EGFR, WT1, VHL, CDK4, SMARCB1, NF1, NTHL1, PDGFRA, SMAD4, TSC1, BMPR1A, EPCAM, MSH2, MLH1, CEBPA, BAP1, BRCA2, MET, KIT, CDKN1B, PTEN, APC, HOXB13, TP53, NF2, MSH6, RAD50, GREM1, RET, BRCA1, AXIN2, CDKN2A, ALK, ATM, PTCH1, RB1, STK11, DICER1, CHEK2, RUNX1, BRIP1, NBN, MEN1, HRAS, POLD1
Column: 41467_2020_16293_MOESM5_ESM.xlsx-Sheet1-Supplementary_Data_2_NCCN_Hereditary_Cancer_Genes
Caption: We first tested the association between average log**2**  Supplementary Data 2

Genes (1551): TSPAN1, CCNE2, PRKAR2B, ADAM9, IL1A, CHD4, RAD50, FLNA, EVPL, ICAM1, RET, CLCF1, TNR, FPR2, ERBIN, C1S, AMER1, TSC1, COL1A2, CXCL3, SRSF2, LAMC2, PDGFB, TJP3, FERMT2, ARID2, PTEN, ITGA7, IFNGR1, COLEC12, HLA-DRB3, FADD, RAMP2, ALCAM, ADRA2B, ANG, MEN1, CFD, TIGIT, APP, PDGFD, LEFTY1, WNT10B, ZFPM2, ZFYVE9, JUN, OVOL2, HAPLN1, TMEM100, CHI3L1, IL21, CYFIP2, CCL4, ATM, CACNA1E, MS4A1, FANCL, STMN1, CACNB2, HCK, RELA, IL27, MAPKAPK2, ETS2, GDF15, TGFBR2, DSC2, TSLP, SERPINA1, BID, COL2A1, SLAMF1, RUNX1, IRAK1, CXCL14, NOS2, MAPK8IP1, CDC25A, SFRP1, ITGA9, SLAMF7, PPP1R16B, FCGR1A, FGFR4, GZMH, SH3YL1, PRL, ZBTB32, HDAC4, C1R, HSPB1, SHC4, COL6A6, RIGI, GTF2H3, NTF3, SET, BMPR2, C1QA, LBP, ADAMTS1, NFATC2, CD24, TNFRSF10B, CD3G, CCL24, IL23A, TLR5, C8A, LHFPL6, SFN, CFI, KRT7, NGF, AGGF1, TCF3, TNFAIP3, ERCC6, CDC42, PTCRA, VWA1, ANGPTL4, IL25, NME1, DDR2, SCNN1A, IFNA1, HDHD3, NME4, MLLT3, CCL16, A2M, SF3B1, ENO3, GZMA, MPDZ, MAP2K1, STAB2, MAPK3, MMRN2, PTPRC, BCAS1, CCR1, TIMP4, SMARCB1, MED23, ITGAX, AKAP12, CCNB1, SCG2, CCL8, ENPEP, VEZF1, MAP3K1, TNFSF10, FGF22, SHB, MUC1, MMP1, U2AF1, IL10RA, DDIT4, PDGFC, BCL2, TTK, BAX, PPP2R2C, GRB2, IRF3, FUT8, PTGDS, PBX1, AQP1, LAMA5, PGF, SYNE1, CALML6, CACNA1H, MBL2, CREB1, TGFBI, CRISPLD2, RAMP1, CD79A, POU2F2, CACNB3, S100A12, NRCAM, TNFRSF10A, ADAP1, PFKFB4, FBN1, PPL, ITGB7, IL2RA, CHEK1, EPHB4, SIRT1, HLA-DOB, TNF, WNT5A, P3H2, SNAI1, ROCK2, LILRA5, PDGFRA, WWTR1, MRC1, AGRN, PECAM1, VAV3, FXYD6, PNMA1, NGFR, MCM7, PLA1A, PTGS2, PSMB9, COL4A4, CD80, MCAM, PPFIBP2, CAMP, MAML2, ASPN, VIM, PAX8, SMURF1, MYO1D, MMP7, TLR6, H3-3A, PAK3, AREG, SAA1, HES5, CXCL16, CHAD, APOE, CREB3L3, PMP22, HSP90B1, CDH11, IL33R, JAK3, CD2AP, HSPA1A, HLA-DRA, IRAK2, PDCD1LG2, HIPK2, CCL23, MAP3K5, DCC, PFKFB1, RNF43, TNS1, PIK3R3, TMPRSS6, PDCD1, MST1R, UBB, TFPI2, PDGFA, MGP, MMP2, ARID1A, COMP, ZEB2, COL4A3, BMP2, TLX1, PRELP, PRKACB, KIT, NFKBIA, PRKAR2A, PLA2G5, GNG12, DCN, PRKCB, NDNF, FST, HSD17B12, CSF1, NFATC4, PRKCA, ANGPT2, TNFRSF10D, RUNX1T1, CLDN1, S100A8, ALB, HDAC5, PDGFRB, WNT10A, WNT3, BAMBI, CLDN7, PLAU, LAMA3, NASP, EVI2A, HDAC2, HELLS, CD8A, NSD3, MMP14, VEGFB, SMO, ERCC2, SMC1A, TIAM1, ADM2, CCND2, STAB1, CD5, NTRK2, CDC25B, ISG15, NLRP3, CXCL6, LIFR, HKDC1, SMAD3, KDR, FHL1, PAX3, DDIT3, CD6, IRF6, LEPR, TREM2, CADM1, TAB1, FGF8, TNFRSF12A, EPS8L1, COL4A2, CD163, MFNG, C4BPA, BRAF, YTHDF2, CXCL9, SOS2, GAS1, TRAF7, ANGPT1, AIRE, BCL2A1, CCNO, NCF4, CLDN4, RPS6KB1, MT3, FBN2, ITGA2, PTCH1, COL6A3, COL5A1, GPC4, POLD1, TLR1, IL6, FOXL2, RAD51, TLR4, PRSS8, CRP, LIG4, PLA2G4C, LIF, ABI3BP, PIK3R6, ENO1, GNAQ, CD22, BAP1, ECSCR, SHC1, MAP3K12, TOM1L1, ATG5, EPN3, SPP1, SRPK2, E2F1, PRKCZ, C1QBP, ID4, AGT, BMPR1B, AKT1, FCER1A, RPS6KA6, SULF1, MDC1, CAMK2A, TEK, CDH2, EFNA5, CNTFR, CDKN1B, ELOB, AGR2, CD40, LEP, PRKAA2, PCOLCE, CCR2, FANCG, CDKN1C, EBI3, WNT2B, POLR1G, SFRP4, RAC1, FGFR2, CCR3, TPO, TSPAN7, PRDM1, IBSP, TNN, IL18RAP, DLL3, EGLN3, CLEC3B, PRR15L, PPP3CA, HLA-DMA, HOXA9, FOS, NLRC5, IKBKG, CBLC, IL12RB2, STAT1, FGF3, PTGIS, TBK1, LY96, HMGB1, GNGT1, GREM1, LDHA, PXDN, NRXN1, GATA2, BMP7, TCL1B, CRIP2, TP53, CAVIN1, CLDN3, EGFR, GSK3B, LOX, SMARCA4, SPRY1, ATG12, BRCA1, BCL2L1, KRT19, SSTR2, CR2, MYB, CACNA2D2, KDM1A, MMP24, LEFTY2, SELE, ADGRA2, ZBTB16, NID2, LY9, CHEK2, ISL1, TACSTD2, FRAS1, GATA3, PAK5, STAG2, SOX17, HPGD, CAPN2, DENND5A, HAMP, CTNND1, AHNAK, SORD, IL11RA, HK2, PTTG1, CDK4, CHUK, DICER1, LAMB4, ISG20, CACNA1G, SMC1B, FGF23, PPARG, CXCL8, RASGRP2, CDC6, IGF1, CHRDL1, CDKN1A, ID2, S100A7, BDNF, RBX1, ACTG2, IL34, CXCL1, IL13RA2, S100A14, AEBP1, NBN, COL24A1, HLA-C, CIB1, FAAP24, TCF7L1, VEGFA, C9, CDKN2D, TNXB, B2M, CAMK2D, IRGM, BRIP1, MSH6, CRLF2, PTK2B, WNT16, HRAS, SPDEF, STAT4, CACNA1C, WIPF1, KDM5C, VHL, CD37, PML, CCNB3, TIRAP, GRIN2B, GATA1, CDKN2A, PLA2G2A, AMH, EGFL7, TYK2, SMURF2, ADAM17, SERINC5, WIF1, PTPN5, MAPK12, HDAC1, IL22RA1, FZD2, IGFBP7, NUPR1, HEG1, TXK, BRCA2, CD4, BRMS1, ANGPTL2, CREBBP, IL1RAP, TLR7, ARHGAP32, CD34, CDKN2C, GNG7, IL19, CLIC4, FBP1, PPP3R2, HLA-DMB, LFNG, CD3D, SOCS2, AFDN, ST14, CACNG1, MAP3K13, CXCL11, GHR, ACVRL1, PAX5, RPS6KA5, CXCL17, FGF1, BTG1, MAP2K6, ACHE, DLG1, FCER2, FGF9, S100B, MET, KRT1, CACNB4, ARID1B, ITGA1, ITK, FGF18, PEBP4, NFATC1, EPHA2, BICC1, PNPLA6, UBA52, CSF3, RRAS, VCAM1, CTSH, NCOR1, PRKACG, IDO1, PRMT8, MS4A6A, HLA-DRB4, FGFR1, CCR4, RBL2, TET2, CEACAM6, SGK2, THBS1, PPP3R1, NF2, CCL26, EPOR, ITGB4, CDK6, DESI1, LAMA4, NFKB1, NOD1, UBE2T, ALKBH2, NRXN3, CCND3, INHBA, EMP3, ICOS, GRIA3, IRS1, LAMC1, FLI1, IL3RA, COL1A1, CARD9, NOTCH2, POU2AF1, CR1, F11R, SPINK5, ILK, MYD88, HLA-DPA1, RASGRF1, IFNA17, FAM174B, NFE2L2, CASP8, IGFBP3, PCNA, HMGA1, RTN4, GLYR1, CASP10, SETBP1, IL3, GALNT7, DPYSL3, JCAD, IL1R2, IGFBP4, HMGA2, SSX1, MAP3K7, NCAM1, ZIC2, TIE1, CACNG4, SKP2, WNT4, NDRG1, EFNA1, DNMT3A, NR3C1, PSMB10, TRAF6, MTBP, SLC35A3, CASP3, BNIP3, CCL3, CACNA2D3, SIRT4, DTX1, ZCCHC24, FANCC, H3C2, FGF4, AXIN2, CMA1, LCN2, NFAT5, TNFRSF1A, LOXL2, BAIAP3, CCNE1, NRP2, AAMP, DMBT1, FGF6, CDC14B, DEFB1, ESRP1, CLEC2B, NODAL, SMAD1, POLR2J, BST1, TREM1, STAT6, EGF, HLA-DQA1, VASH1, FMOD, SP1, MAPK10, FZD7, CLEC6A, RNH1, FANCB, CCR9, MS4A4A, POLE2, ANPEP, RAB25, TPM2, HMOX1, IL20RB, GIMAP4, KMT2D, CD44, RBPJ, LTF, SERPINE1, CIC, COL4A6, ITGA6, BMP5, MTA1, GRIN2A, DLC1, TLR10, ITGB1BP1, ALK, XRCC4, TFE3, RPA3, DDB2, MEF2C, LGALS1, IL22, CAMK2B, PBX3, TLR8, MPO, RHOA, PLXNC1, MED12, GLI1, CSF1R, DKK2, FAS, HAS1, MYLK, CYLD, IL15, IDH2, TNFSF12, PLCG2, C8G, EPAS1, KRAS, CCL1, HOXB13, CD70, PIK3CG, LGALS3, LAMC3, FGF7, TJP2, HOXA5, RASGRP1, FGL2, F12, SOX9, KLRG1, ADGRB1, MAP3K14, KISS1, MYH11, NOX5, OSM, CDS1, RXRG, PCK1, CXCR1, ABL1, IL23R, PTX3, TIMP1, CST7, NTRK1, PLA2G4E, IL21R, NFKBIZ, VAMP8, CYP1B1, ADAM28, NOS3, CD7, ERBB2, PRLR, ENPP2, INHBE, CCL7, ECM1, TGFB1, IL18R1, TSHR, COL11A2, PLD1, CD38, BCOR, TPSB2, IL7R, HDAC11, TAL1, CD86, SH2B3, SRF, IL12RB1, TBX4, PLCB1, EPO, VIT, POLD4, SETD2, KCNJ8, CREB3L4, DUSP10, S1PR1, C2, MAVS, MGMT, MCM2, CDK1, EIF2AK3, FZD10, MX1, CSF2, CHP2, CREB3L1, FOXC2, NOG, MAP3K8, RAF1, COL18A1, HSPA6, KMT2C, IFIH1, PROM1, NRP1, IL24, MS4A2, PDK1, CLEC7A, PIK3CD, SOD1, SNAI2, ITGA8, HES1, CD8B, RGCC, IFNB1, FASLG, TNFRSF10C, AXIN1, SOS1, ETV1, MAP2K4, SERPINH1, CUL1, SEMA3E, FGF11, SLC44A4, HLA-DQB1, CSF2RB, CD79B, CASP1, ETV7, FGF20, HOXB3, PIK3R5, CD40LG, POLR2H, FLT1, TLR3, SLPI, DLL4, MMP12, RORB, PIK3R1, CD180, C3, FOXO4, CEBPE, OCLN, GRIN1, FGF16, IL5RA, CCND1, PKM, TICAM1, DTX3, IL12A, IL1RAPL2, THY1, CXCL12, RRAS2, MLF1, FREM2, LAMA1, HDAC10, COL27A1, RFC4, RFC3, GNLY, UBC, PLCB4, IKBKE, ALOX5, SERPINF1, ATF2, XPA, GRHL2, BST2, MYCN, JAK2, SIX1, PLA2G3, JAG1, FGF19, UTS2, WEE1, GSN, EPHB3, NDP, ENDOG, FGF12, CNN1, MMP17, CDC25C, OAS1, SNRPF, ALKBH3, MISP, LRP2, SMC3, KDM6A, SPINT1, IKBKB, NRAS, PDCD10, MAPK11, ITGB8, FBXW7, FGFR3, PLA2G10, DPT, SRPX2, PTK6, SDC4, COL4A1, NTHL1, TNC, POPDC3, EMCN, DENR, BGN, HHIP, FBLN5, MMP10, HGF, FAP, AP1M2, ISLR, PDCL3, DKK4, TOLLIP, CSPG4, FANCF, TWIST2, ITGA11, CTSL, IL1B, NOTCH3, MAPKAPK3, ATP5IF1, CXCL13, BMPER, BMP8A, MLH1, CASP9, EMILIN3, PTK2, MNAT1, JAG2, CLEC4A, CALCRL, ZAP70, TXNIP, CALML5, PPP2R1A, CSF3R, TF, CCNA2, POSTN, GADD45A, MYCL, FGF2, PPP2R2B, VWA2, RPS6KB2, ALDOA, TCF4, TNFRSF11A, HHEX, CD83, SPOCK3, DUSP8, SOCS3, ELK1, APC, SOX2, PLXDC1, THBS2, UTY, TCF20, CX3CR1, PLCE1, SLIT2, C4B, ERBB3, RB1, CXXC4, EPCAM, PLCG1, MEFV, TICAM2, ZEB1, H3C10, NOD2, PLAT, P3H1, CCRL2, SPHK2, ERMP1, PTTG2, FGF5, IL11, IFNA2, ARNT2, IL6ST, H2AX, DKK1, RBL1, VEGFC, HLA-A, B3GNT3, SIGIRR, FLT3, PIM1, EMILIN1, DUSP6, EP300, CD74, BNC2, STK11, LLGL2, PROK2, RIPK2, BTK, IFNG, CCR7, DLL1, NPM2, RASA4, FANCA, MAPT, FANCE, ACVR1, IDH1, GPX1, SNAI3, SAMSN1, CDC7, CRIPTO, PPP3CC, PTPRR, GZMM, ATR, PLAUR, LTBP4, CD81, SOCS1, E2F5, TFDP1, WARS1, GDF6, ITGB3, MAPK8, COL7A1, FGF21, IFNA7, LYN, MPL, NF1, ETV4, CEBPA, XCR1, CTSK, TBXA2R, PRKAR1B, MDM2, AKT3, CKLF, SLC37A1, CDH1, PKN1, JAM2, CDC14A, EYA1, SERPING1, MAP3K20, CCL11, CCL5, MARCO, H3C8, BAG2, SHC2, CXCL10, C8B, RAD52, TRAF3, MAP4K2, GNAS, VPS13A, CASP7, SMOC1, COL5A2, TMPRSS2, CCL2, CACNA2D4, BLNK, COL3A1, CCBE1, FUBP1, TYMP, GPI, CD14, PPP3CB, BMPR1A, CLEC5A, ITCH, FGF13, SLC2A1, CALML3, ITGA5, IL18, GADD45B, SPRY2, PIK3R2, SLC12A6, ADD1, RAC3, STAT5B, SACS, LAD1, CDK2, CD82, IL2RG, TGFB3, ECSIT, CXCL2, RBM47, LAMB3, CCL13, RPS27A, PRKCG, FEN1, HIF1A, IL17A, ADGRG1, IRF7, VAV2, ACVR1B, TPSD1, DNMT1, HNF1A, SMAD5, IL36R, MYC, NR4A1, KRIT1, EDN1, MUTYH, FN1, CASP12, GATA4, SKP1, TNMD, SMAD2, PBRM1, DAXX, FGF14, FBLN1, WNT5B, OLFML2B, MASP2, MAPK14, SPARCL1, CDKN2B, DUSP5, MAP2K2, IL6R, CGN, RASAL1, FOSL1, COL11A1, DST, CEACAM5, TANK, PIK3CB, CEACAM1, CTNNB1, JAK1, BIRC7, BCL10, PIK3CA, SRC, PRKX, RASGRF2, IL7, CCL21, SPARC, IL9, OGN, IL2RB, HIPK1, MYO5C, IL20RA, C3AR1, LILRA4, NPM1, KRT14, ACVR2A, FGF10, CTLA4, AR, PRKDC, BMP4, ITM2A, MASP1, KLF4, FOXJ1, BAD, CD58, WT1, HSPA2, IL13, GLI3, BMI1, ROBO4, THBS4, NAP1L3, GNA11, MECOM, KITLG, IRAK4, PPP2CB, POLR2D, PGK1, CALD1, H3-5, ITGB1, NPR1, EPHA1, PKNOX1, PIN1, ACVR1C, SFRP2, LRG1, CD28, NUMBL, CD19, FZD3, HK3, RIN1, CACNA1D, MFAP4, DTX4, SOST, COL4A5, FUT3, IL1RN, ZFYVE16, LTBP1, ITGA3, CCL25, GADD45G, BIRC3, MAPK8IP2, SMAD4, TBX1, LAT, GTF2I, PTPRB, IFITM1, TFEB, MSH2, TGFB2, PPARGC1A, CYB561, ITGB6, ARAP2, CBL, JAM3, FZD9, MIF, WNT7A, IL22RA2, CD36, CD55, PRF1, CKMT1A, HOXA10, MTDH, MNX1, ATRX, GNG4, ATF1, HOXA7, IL10, TRAF2, CLEC4C, CREB5, FLT4, SIN3A, EZH2, HLA-B, SHC3, CCDC80, CLU, SH2D1A, MGAT5, NR4A3, NUCLEOLIN, CXCR5, SPRY4, IFITM2, CTSS, CFB, NOTCH1, AKT2, PLA2G2D, CXCR4, PLS1, PRSS22, ITGB2, TBL1XR1, KLK3, DUSP2, EFNA3, GIMAP6, WNT6, TLR2, FOXP3, PTPRM, FLNC, ROCK1, ADAM8, PALM2AKAP2, FGF17, IGF1R, IL1R1, CYBB, TMC6, COL6A1, KLRB1, VCAN, PHF6, CDC50B, APH1B, WNT7B, ITGAM, APOH, IRAK3, C6, PLA2G4A, PDPN, CACNG6, APOD, CTSG, HUNK, IL12B, RELN, MAPK1, SUV39H2, ICOSLG, LEF1, CEP295, TLR9, MMP3, SYK, TMPRSS4, ASXL1, ELF3, ECM2, CCNA1, RAC2, VSIG4, CX3CL1, C5, COL6A2, LTA, STAT3, ELOC, CD46, HOXA11, MTOR, SH2D3A, MEOX2, EGLN2, GZMB, HPSE, LAG3, POLB, HDAC6, FZD8, PITX2, CDH13, FREM1, SPOP, KAT2B, CXCR2, WNT2, ADAM15, NKD1, IL2, RAG1, EPHB1, CDK14, CCL15, MAPK9, CD53, MAD2L2, NSD1, PKMYT1, LUM, C7, IFNA8, PLXND1, RAD21, QKI, SV2B, MED1, CCR6, CACNA2D1, INHBB, EIF4E2, ARHGDIB, WNT11, F3, CAV1, EREG, ENO2, ST6GAL1, MCM4, HSPG2, CXADR, CEP170, DUSP4, HLA-DPB1, PRKACA, CARD11, ENTPD1, VEGFD, EFNA2, ADGRB3, TNFSF13, PYCARD, CXCR3, ID1, TWIST1, NSD2, GDF5, PLA2G4F, TIMP2, CFP, ELK3, MAF, MMP9, ZC3H12A, MCM5, EIF4EBP1, THEM4, CD3E, BMP6, NFKB2, C1QB, LY86, PLEKHO1, RORA, CHP1, PTPN11, GJA5, IL15RA, ADAMTS8, SRGN, AXL, MMP13, SMAD9, ADAMTS12, FSTL1, DAG1, GZMK
Column: 41467_2020_16293_MOESM4_ESM.xlsx-sTable2-Supplementary_Data_1_Nanostring_Cancer_Hallmark_Pathways
Caption: in patients with European ancestry (to minimize ancestry-related confounders in the germline) corresponding to 3**1**  Supplementary Data 1

Paper: PMC7228928
